Source: Rummagene, which extracts columns of genes from supplementary tables. Genes are given as human symbols even where the study used another organism, and not in the table's order.

Genes (1660): AJUBA GDNF TMOD1 ADSS1 BCL6B SPATA4 CES3 HLA-DRB1 CLIC6 ADAMTSL1 SERPINI1 HSPA2 ALS2CL XAF1 WDR31 CPLX1 CRIP2 UCN SCRN1 PCSK5 SERPINB2 PLEKHF1 KCNH1 IL7 SOCS3 COL22A1 COL7A1 TXLNB SOX5 RAB3A CEBPE MECOM ZFP36L1 CDH18 FAM13C ALG1L2 SSPN DACT3 BATF2 ADCY6 THSD7A CECR2 MAML3 SOCS6 REL FRMD3 ENDOD1 KCND3 SORCS1 CRLF2 ZSWIM4 HOXD1 COL13A1 GOLGA8O NFASC LAMA5 NOXA1 CNTN1 NAT16 ANKDD1A SYTL3 ARHGAP8 MLPH ZNF441 CD28 IGLON5 ME3 DNAI4 LSMEM2 ARHGDIG GPR27 JAK3 PSTPIP1 CHRD ITPR2 PCDHGC5 MARCHF4 KCNJ4 CCDC170 ZC3H12C RGPD2 CCDC69 NT5E ID2 PCDHGA4 EFNA2 KIRREL2 SOX8 PDLIM2 SAMD14 FOXC2 PENK PEAR1 SH3YL1 SLC39A2 CD48 ADA2 CDHR5 ZFTA GRAMD2A SPRED3 MAMDC2 VGLL3 BMP2 CDCP1 MGARP ARC ZNF608 TUBA8 TNFAIP2 PROX1 MYCL FRAT1 CFAP77 SLC35G2 CTF1 ZMYM5 LMOD1 CCNB1IP1 CADM1 ELFN1 GRIA4 IER5L TMEM178A ACSBG1 CARNS1 DLGAP1 SLC5A10 KIAA0408 PCDHGA10 WDR45 CELF5 ATF3 CPED1 SOD3 PNRC1 C4orf54 GREM2 FAP SNX9 PGM5 WASL HES4 OTUD7A GRPR FGF13 LOX CLSTN3 KDM7A SOHLH2 MTURN MAGI2 SMIM17 MAEL LDB2 IFNLR1 CPAMD8 CDH12 DNAJC18 BRSK1 NACAD NFE2L3 MYOF DPYS CFAP58 ALDH1A3 DUSP9 EVA1B SMIM10L2B OVOL1 DTX1 OR2H2 SLC12A5 H2BC15 ITPRIPL2 VWF NR3C1 MICU3 RTN1 MSRB3 PTCH2 LRRN4CL GLDN EFEMP2 NOX5 MROH6 HLX FGF5 ACVRL1 SGIP1 PCDHGA8 CCDC85A SOS1 DENND3 CTSF ZCWPW2 SUSD2 CAMK2N1 COL4A1 CLEC11A CIROZ CDKL3 AGAP2 CFD CYP24A1 CRB1 CTSA SCUBE2 SDCBP2 SIRT4 TPM2 ARHGAP45 OR7C1 GGN PLXNB1 BCLAF3 LRRC66 CFI NDRG1 MXD4 PCDHGB6 POU4F1 SYCP2 SLC11A1 IRX3 RNF152 CFP FMO5 AAMDC ZSCAN23 ICAM5 VWA7 NUDT4B MYOM1 PLAG1 PDCD4 ITGA4 CLCNKB MYO15B PTH1R SCARF1 PRLH LAYN L1TD1 PAM FOXO4 CTSS KCNJ1 AJAP1 SCT COL6A3 ARID5B RASGRP3 BTBD3 ART5 GRB7 INA TMEM151A ERBIN EXTL1 RGS16 IFT140 SEMA6A RIOK3 SMIM10L2A CLK1 NRXN3 COL17A1 C16orf86 FLT3LG DHRS3 OSBPL8 LRRC39 NRP1 PBX1 DKK3 TNFRSF10C LNP1 ERG WNT2B TARS3 EMCN BAIAP3 CBX7 HDAC11 BCL2 CLTRN RAB31 PKD2 SAMD5 MCHR1 ERN1 KCTD16 F7 RAP1GAP2 DDN ATP8B4 HSPB6 SLAMF1 NR1D1 FRMPD3 CHRNE IL24 TRIM7 OVGP1 DRD4 SMAGP CPEB2 FOXQ1 MNT SH3RF2 TRPM8 NOP53 CCDC9B IL18 BST2 GNAQ CKB IER2 KNDC1 LRATD2 TBKBP1 FLI1 RASD1 C12orf76 TAF4B GAS6 GAPDHS MYLK3 CCDC110 GGTA1 MYO16 HLA-DOA ABRAXAS1 MX1 ARHGEF6 RUNDC3B SHANK1 LPAR4 CPA4 BBS12 OTOGL FLRT2 RTN4RL1 GFI1 SLC9B1 PTGFR ST8SIA6 CHODL AHNAK SYNJ2 A4GALT RRH NRN1 SLC9A9 EIF4EBP3 MTARC1 IDNK SEL1L3 ZNF581 CDH19 RGS11 SLC38A1 PPP1R9A RGS22 SPP1 EEIG1 TRPM3 RGS14 COL6A6 ASB11 BLK BCAS3 MCTP2 SLC35F1 SAMD11 OAS2 MYOZ1 FAM171B OLFM2 PTEN SYT1 ITIH5 ADAMTSL4 FAM47E SYNDIG1L A2M FAM184B ATP1B2 PNMA6A EDDM13 GPRASP1 LRRC2 SNX16 PTGER4 RGL3 NLRP1 EPB41L1 GPR4 CCDC184 CFAP53 RAC2 RBM24 HLA-DQA1 MXRA8 NRIP2 NKAIN4 DUSP8 MYLK4 SAXO5 TMEM117 ZNF264 SCN5A DEF6 COLQ FBXO40 RNF39 ZNF616 LBX2 PRSS12 MMEL1 SMAD6 SSTR4 GRAMD1B LRRC4B WBP2NL PRAP1 GPRC5B ADAMTS10 NFATC2 PCDHGB4 ZNF154 GRIN3B ZNF550 PPM1J ETV7 BMERB1 CEBPD POU5F2 CD74 TPPP SLC9A3 OR2A1 BDNF ATP4A SLC35D3 PWWP3B TNFSF4 MGLL ACVR2B B3GNT3 ADAM33 TDRD3 RSPO3 ZNF654 CHRFAM7A UBXN10 PCDHGB3 CEACAM19 TCN2 TMEM8B RNF122 TMEM255A G0S2 COL9A2 DORIP1 CYLD TBC1D8 DDIT4L DDX43 PHACTR1 ALOX12 DBP ZNF737 DYRK1B FGF7 ARHGEF33 TP53INP2 TMC1 ICAM1 STUM SLC13A3 TRIM17 ZSCAN2 TESK2 ZNF610 MAP1LC3C PAIP2B SPMIP2 ACTR3C GULP1 FOXL2 AZIN2 PBXIP1 EN2 KCNQ1 CPXM2 ERVH48-1 BTG1 ZNF467 TCP11L2 LRRC73 AGT SALL4 EIF4A2 CREBRF PAK3 AXL PRSS3 MAFK PPM1L TMEM200C HBP1 S1PR5 ITGA3 MOB3C KIF6 PCSK6 SCUBE3 NUAK1 KCNG1 PITX2 FBXL8 CAPN12 HES7 SLC22A15 PLEKHA1 RNF44 LOC124902694 SLC13A4 YPEL2 AMN HLA-DQB1 COX6A2 ZNF624 KIAA1549L PDLIM3 TMEM225B PHF21B PDZD7 N4BP2L1 PPFIBP1 YPEL4 OSBPL7 MLLT3 COL9A3 WNT4 SKAP2 MGAT3 SLC2A12 ANXA2R SECTM1 GOLGA8A ESYT3 HSBP1L1 CLCNKA GNG7 RGS9 GSDMB KIF1A PRR16 SLC1A3 ATG14 NINL MEGF9 PIGA ACAN HSPB3 ADCY5 ANKRD50 SERPINB9 SYNGR3 BTG2 ZNF383 SEMA6C KCNMB4 AP1S2 PCDHGA3 MMP19 PZP PSD GALNT3 TRIM31 DMKN FAM181B RNF180 OR2A7 C1orf116 ARHGAP4 WNT8B GALNT15 SMIM1 CACNA1H PROS1 BOK ABCB4 MUC1 CAMLG NOTCH3 ERVW-1 RORB DDR1 COL4A6 RAPGEF4 PLXNA3 SPATA9 SEC14L5 ADAMTS15 LATS2 SHC2 SNED1 ANKRD12 ADAM32 ZNF395 BANK1 DMPK MMP9 ARID5A AMIGO1 RFX3 UTS2B L1CAM HERC6 GSDME PCDHB10 RNF128 HTR2B NCKAP5 FSCN1 SH2D3C GLIS2 SPATA13 CITED2 MEGF6 PLCL1 MYO10 KRTAP19-1 WNT11 OLFML2B IFIT1 NBEA ANTXR2 AXIN2 PTPRE CADM3 EEA1 GADD45B GRAMD1A UTRN CYP27C1 TOM1 ZNF667 BMF SSH3 ZSCAN30 SLC37A2 AK7 H2AC11 OXTR CDC14B NDRG2 ARMC9 SLC17A7 FMO4 CSMD3 GPR26 JUN KLF5 MYOZ2 EIF4B ZDBF2 CD72 HDAC9 CCNG2 NGFR ZBTB41 CEP295NL GARIN4 C1QL3 FOXE1 LMTK3 CACNA2D2 SAMHD1 ID1 DBNDD1 CDK18 IL33 COL5A1 ZNF397 KLC4 NKAIN2 ANKRD30B TRAF6 SLC4A4 LRAT TECTB CCDC149 RASA4 EDIL3 DBH TMEM140 RCSD1 PSG4 NEURL2 OPTN SLC46A3 SPRY1 ARHGAP25 TBX15 S1PR1 ZC3H13 EPHA2 PALM2AKAP2 PFKFB2 SIX4 TMCC3 PCDHGA7 FOXL1 PCDHGA1 NOS3 JPH4 ADCY4 SHISA7 NR4A1 ABCA1 ZMYND12 IGIP RGL4 ANKMY1 METRNL MLIP FSIP2 TEF MKRN2OS RASGEF1B SCIN VNN2 ZNF843 TFAP2E SLC17A6 STARD13 ABTB1 PABPC4L MAPK8IP2 B2M ITLN2 SPTBN1 ATP8B2 CBLB PPP1R13L PATJ ALDH6A1 B4GALNT4 RRAS CCDC146 SLC6A16 DLL4 ASPHD1 SGK1 FAM20A FNIP2 CCDC191 PTPRR CPEB4 TRIM67 SERPING1 LYPD1 TGFBI HHIPL1 SLC16A4 VSIR PNMA3 MRC2 GSN DOCK4 PDE4A GLIS3 MEF2A C17orf113 MEIS3 FAM53B HPD HSPB7 CDRT4 SYT17 MCEE TRANK1 PCBP4 FBXL16 CALCRL MTCL1 CLDN15 SLC10A1 CXCR6 ADAMTS9 ATP10A PLBD1 LRRC15 IFITM1 NEIL1 JUP CLIP2 SSUH2 ADAM23 GFRA1 FLACC1 C7 PARD3B ZNF570 ECHDC3 CCDC3 CACNA2D4 ZFP2 ACKR3 FMOD FCRLA IL1RAPL1 EFHD1 ADAMTS5 ZNF555 PCDHGA5 TCP10L COL4A3 PCMTD1 FAM81A HMGA2 TINCR ARRDC2 MTMR11 SLAMF7 ZMAT1 FOS KYNU IGSF22 ZC3H12A DKK1 KCTD8 LEFTY1 CFAP44 CAPN14 NR4A2 CIMAP3 STON2 DNAH10 MINAR1 BBC3 GPR150 SHROOM3 MPP4 MICAL1 RBP7 FAXDC2 DKKL1 OSCAR ZFAND1 NARF ABCD2 FAM43A TRIT1 SP6 RUNDC3A SHC3 CD22 UNC13A DCSTAMP YJEFN3 MACROD2 PALLD ZNF763 PPARG SYNE1 LRFN5 ZNF699 GALNT12 FBXO32 CIRSR RENBP MYSM1 BCAS1 GAD1 SPESP1 LYST SCARF2 HVCN1 RUNX1 TECTA POU2F2 SIK1 OPRL1 EFNA3 GNAO1 NRARP BIK NKPD1 BCL6 TGFBR3L DPP6 WFDC1 SLC26A4 NPFFR2 OTUD1 ATP13A4 SORBS1 UNC5C ANGPTL3 DLC1 CCND1 CFAP300 PAX3 RSPO4 HIVEP2 PGGHG FSTL5 GUCY1A2 PIWIL4 ASB2 WDR93 HECA CCDC160 ACSM3 PRKCZ HFM1 HLA-DMA CEP85L MYO15A CALY EYS GFPT2 KCNA5 IQSEC3 LRRC56 LRRC43 LRP2 PSORS1C1 SEMA6B IGBP1 ARHGAP27 CNN1 AGAP4 LRCH2 GOLGA6L4 WHRN NAB2 RGCC SYT3 VWA1 FERMT1 LMO2 HDAC5 COL4A2 GJD4 MTARC2 KLHL14 WNT5B PCMTD2 DIRAS1 MBP CLIP3 ZNF665 MMP25 SLITRK4 STC1 PRSS27 SLC25A48 ZC3H6 FGF12 FMN2 OCIAD2 STC2 NANOS1 PTPRU PDGFRB DEPP1 RGS10 PCDHGA6 ERBB4 BICC1 RAB37 RTN2 TMEM178B GLIS1 FUT2 FABP3 IQCK RNF208 CERKL TOB2 MRAS RASL11A PALM RAG1 PRKAA2 ZNF547 FFAR3 ATP8B1 FBXO6 RUNX2 GNG11 PARP8 NTN5 COX7A1 ALCAM SPATA7 MIB2 ZBED6 VEGFC CALHM5 IL36R VSTM2B MTSS1 NKD2 AHCYL2 CYBRD1 FBXW12 GRID2IP EIF3E RADIL CNR1 FAT4 UPB1 CCDC141 TPGS1 USP44 TNFRSF25 SLC5A8 L3MBTL3 MEF2C ABCA10 CA5B IGFBP4 ADRA2A MAP1LC3A TMEM240 FN1 NR1D2 TMEM86A IRS4 PDE5A INHBA HLA-C AKAP6 CIMAP1B FAM131C STON1 ZNF396 B3GNT2 LEPR KCNQ4 CARF FRAS1 YPEL5 HIF3A SLC6A15 GRIN2B ACSL6 RAB3D CD302 NIPSNAP3B CDC42EP5 SPINT2 SEMA3E SLC9A7 PTPRF ARHGEF37 ADHFE1 TNNI3 SLC17A5 S100A1 TFPI MUC3A ACBD4 NHLRC4 PADI2 PHACTR3 GRIP1 AFF2 AK5 SPEG SUSD3 P4HTM C17orf107 PLCB4 SOBP NTM MED13L CHAD RELB MAST1 F2RL1 FNDC4 DRC7 PLAGL1 MACROD1 MAP4K3 ANO4 GPRIN3 NR4A3 IFI44L KIF25 EPSTI1 SPTA1 KCTD13 CIITA ACHE NRTN H4C16 KLHDC1 MMP11 CNNM1 ADAP1 PITPNC1 GRAP2 TRMT9B FSTL3 IL11 CPA2 CABCOCO1 THBS1 MVP MEX3B PLN COQ8A RCOR2 MPDZ IFITM10 FAM228B MTTP RASGEF1A HEPH PCDHB11 FCHO1 HSPB1 DOC2A SELENOM PDP1 TMEM52 CTXND1 PLA2G15 NFAT5 B3GALT4 HLA-DMB PRICKLE1 FOSB AQP9 SLC27A1 TFAP2A VGLL4 ST6GALNAC2 KCNF1 GIPR PTGES3L-AARSD1 FLNC PIK3R5 VPS37D RUNX1T1 CCDC152 CLDN5 PRAME TCEA3 PRRT2 KCNA7 NHS DYDC2 SCART1 HS3ST3A1 SELENBP1 PLD2 STAP2 KHDRBS2 SLC16A2 BCAT1 DYSF YOD1 GALM SEC31B PHYHIPL DLL1 GREM1 CALCOCO1 METTL27 PPM1E CYP26A1 PCDHGA12 FAM167A PELI2 AMOTL2 FAM117B ODAD3 JDP2 DYNLT4 LOXL3 ARL4C ACR BEX2 PCNX2 ZCCHC24 MAF PTGER3 TMIE JPH2 CYP2S1 TSNARE1 PCDHGB1 JAG2 CCDC144A KRT222 SCHIP1 CHRNB4 ACTN3 CTHRC1 KLF9 CCDC85B RAB33A SOWAHD RHOQ ANKRD65 PDE1C YPEL3 ASS1 PLA2G4C SEMA4A L3MBTL4 FGF9 SYDE2 EFCAB13 NBR1 ULBP2 ZNF540 C1QTNF3 EFEMP1 CREB3L1 ITGB4 SFRP1 ZFP14 TFPI2 SLC6A17 PERM1 ENPP5 FST CLDN18 RASL12 MAP2 ANKRD10 CRIM1 KLHL30 SLC30A8 PTGER1 NTF3 SYNGAP1 H2AC6 OGDHL CRYL1 GUCA1A CLDN4 HLA-DRA TBX19 RARB CFAP97D1 HRH2 GJD3 PIK3IP1 GCNA ARHGAP24 RP1L1 LTBP1 TFAP2C BEND7 MIMS2 KLF13 TPPP3 PLD4 CFAP69 PAQR5 KLF3 ZFHX4 MEF2D ANKRD24 ITGA11 LAMA3 FOLH1 FGGY PKP3 AFAP1L2 CCN1 CCBE1 PGM2L1 PP2D1 ITIH2 PTPRB SALL1 KCNG2 SERPINB1 ENTREP2 LTBP2 DNAH1 C2CD4C DSG2 KCNJ12 ANK3 HLA-B KLHL24 DDX25 SLC25A27 SLC2A4 CTNNAL1 ADPRM PIANP CLUL1 CITED1 VASN ZNF415 CGB7 IRS1 IKZF2 SPON2 ADRB2 CYP2E1 ZNF606 APBA1 TMEM184A PPM1N IL12RB1 SATB1 H2BC5 MMP1 SULT4A1 PROM2 ACSS3 VSTM5 PAK6 IMPG2 CHRM1 JUNB CD4 IMMP2L CD37 BDH2 TMEM25 UTY ZNF506 CNTN4 FGFR3 CNTNAP3 RGS3 HHEX NTNG2 RGS2 ANKRD18B ZNF607 HECTD1 TMEM232 LARP6 RASD2 NOX4 FNDC11 DGKE FZD7 PKIB RNF212B CD36 SLC25A16 PLEKHG1 SKOR1 KBTBD11 ATOSA HLA-DRB5 PTGS1 RORA MAN1A1 SH2D2A PCDH1 CD109 PPFIA2 ANPEP SRRM3 C14orf132 RTBDN NOL4L RASGEF1C BAALC AMPD3 MFAP2 STARD9 COL8A1 AHNAK2 DNAAF9 PRKG1 DUSP2 SLC35F5 MITF RIN2 TSHZ3 GOLGA8H FOXO1 CNTNAP4 KRTAP5-1 PCDHGA2 H2BC21 ATP6V1G2 CDNF SEMA4G GABRB3 BIRC7 EZH1 SLC16A8 SYNPR ACAD10 BLTP1 MAP3K7CL IRF6 LASP1NB NTN4 TMEM200B RGS9BP MFGE8 C1R TTC34 ZNF844 PINK1 TWIST2 ABCA2 PLEKHN1 ABCG1 FRY LACC1 LIPC NAALAD2 TLE4 PLA2R1 EIF4E3 DYRK2 GALNT5 SLC16A11 ZCCHC14 MATN2 EGR1 CAMK1G B3GNT8 ST8SIA2 ZEB2 AS3MT EFNA1 FGD5 GHR SPAG4 GAL3ST3 NTN3 ZBTB24 ADGRL4 ZNF277 SYF2 DACT1 PPP1R3C EGR3 MPV17L RCN3 GOLGB1 PURG DPYD FCHO2 XRN1 BACH2 EFHC2 PDE1B RHOBTB3 ZNF224 FSD1 SLFN5 ENTREP1 PARP15 LTK HABP4 RTL5 ETS2 PPP1R16B KLF11 GPR146 MDGA1 EFCAB5 SP100 TCAF2 ID3 CSF1 CLCF1 FOXF2 PLCD3 IL6R RPL17-C18orf32 GLRB INSR SSX5 BMPR1B LDHD CHAC1 MYO1F PDGFB CST2 ALKAL2 AGRN PLEKHA7 NOVA2 YBX2 RBAK GPR176 KIZ ADGRD1 MDFI NTNG1 AUH ADAMTS12 SLC25A25 PCDHGB2 CDKN1C SPINK5 HSPB2 SLC7A8 TNXB RARRES2 IPMK FGD4 WSCD1 SLCO5A1 BTC TRIQK BASP1 PPP1R14C EEF1A1 CDH13 MYC TNK1 TP53INP1 DUSP1 GSAP PALMD GADL1 KCNN1 HCN2 COL12A1 TNNT1 TMA7B OR1F1 KLHL38 CLK4 GEM PROSER2 ZNF469 SELENOP FLRT1 GPR153 DUOXA1 KIF17 TYMP P3H2 THBD COL4A5 PLPP3 IGDCC3 ECT2L CALHM2 PTCRA CCDC13 ZNF766 GBGT1 PPP1R1B CRYBB1 KAT6B SOCS2 CYS1 FFAR2 IL2RB WFDC3 NEXN CNTN6 IGFBP6 TRPC4 CAND2 KLC3 ANKRD29 ATP13A5 HOPX ZNF217 TBC1D8B RAB40B WIPF3 F2R P2RX7 LRMDA C1S ETV1 GPR37 KANK2 ZNF554 APOL3 GPRC5C SIX2 LCA5 AQP3 INPP5J SLC17A9 ESAM ABCG4 CDK5R1 PCDHB9 NNMT KLK4 TAS2R31 DUOX1 RPS6KA2 SPATA1 SLC6A12 RNASE4 CTBS MME SPTLC3 PLEKHG4B ZFP36 RIMS2 SINHCAF EBF3 TSPOAP1 MAOA CCNL1 SGSM1 NYX REEP2 DIPK1B ARHGEF35 BCAM LRP1 EEF1A2 DNER EGR2 LRRC75A PCDHGB7 SLC4A5 SEC14L4 PLEKHG5 CHRM4 RGS4 SOX1 H2AC25 ELFN2 JMY CYRIA BIRC3 CPT1C SFRP4 PPP2R5A SOX4 HS6ST2 EFHB KIT LGALS2 FAM110D PLAAT4 NDRG4 KANK3 PNPLA7 NR2F1 ASCL5
Column: 12915_2025_2118_MOESM6_ESM.xlsx-21-RNAseq-DEG_Venn-Unnamed_3

Genes (461): WRAP53 TRIM9 TCN1 SLC43A3 SHISA2 NCAPD3 ZDHHC14 LPL POC1A TTYH3 MFAP3L ZNF366 SLC36A1 EPS8L2 PPCDC BCO1 TMEM106A FHOD3 SLC7A11 ARHGDIB BCAN RP1 KCNAB3 CYB5R2 UBE2C IL22RA1 ARG2 ALDH3B2 RASEF HKDC1 MYPN IGFBP7 SRPX2 FADS2 CYP1A1 GMPPB SLC2A8 FZD10 RASGRF1 ACOX2 LGI3 TAGLN UBXN11 RHBDL3 EFNA5 SIAH3 TAF7L NTSR1 HYLS1 POPDC2 ZW10 RNFT2 TNFRSF19 NPW PDE7B PRC1 CCL2 FABP7 SDC3 CDH23 KIAA0319 GPAT2 ISG20 HPGD FXYD3 PLXDC1 ADGRB3 TRAIP PTP4A1 KIF20A FHDC1 KIF2C SCML4 PLP2 ALG10 TMEM154 ADI1 GOLGA7B PPP1R1A SLC4A10 HES6 ADGRG1 TUBB2A PTX3 TMPRSS5 SLCO2B1 ACTG2 FSTL1 DCT HTR7 PADI1 AKAP19 SBSN MAP1B EMP3 DYNC2I2 CHADL SPAG5 CEMIP2 SMCO3 TBXAS1 VANGL1 TM7SF2 GJB6 TNFRSF11A FBXW10B IGSF11 CXCL1 AMPH MT1G KHK SLITRK2 GDF15 JAML LRGUK SGO2 CENPX MPDU1 MCTP1 IGFBP3 TUBA1A LRRC20 DCLK1 LRRK2 RNF26 ZP1 CA12 SPATA12 SP140 AGFG2 ADRM1 SPC25 PLK2 CORO1A TNC SLC18B1 B3GAT1 CCN3 ENC1 TUBA1B SELPLG SAP30 C3AR1 FTCDNL1 PSPH MYRIP TM4SF18 PDE3B KIAA0930 UPP1 THBS4 DCAF12L1 CXCL12 CCNA1 FAM124B TLCD3B CST1 GAS1 ATP6V0A4 GRIK2 SLC34A1 SULF2 GPR3 EMC9 AFF3 IGFL4 IGSF5 PSMD1 MRGPRX4 PARM1 ALG3 FAM178B SKIDA1 CASQ2 OPHN1 AQP4 CXCL13 SYT6 TSPAN19 ANKRD52 GNA14 AIFM2 CDC20 RAB3IP PYHIN1 BAMBI TTK CDK2AP2 HSPA5 CTSE TOE1 POP5 TMPRSS2 AQP11 GPR137C PMP2 TRIM16 INKA2 PIK3R3 TIMP4 PHF19 TSNAXIP1 CDC42EP3 SELL ST6GALNAC3 TUBB6 HTRA3 ICMT TNFAIP3 H2AX PALM3 IL7R CTNND2 MPZL3 C3orf52 CENPS DERL3 LAMA4 CH25H MT2A ADCY2 FAM124A NOSTRIN LY6G5C KCNK13 SDF2L1 SPX DRD2 ZNF541 TRIM47 ORC3 FRZB KCNA2 PSMC3 KHDRBS3 ABCA12 EVI2B SHCBP1 MERTK PDE2A SLFN13 PLAC9 FKBP5 SCCPDH DNAJB11 CORO2B MGP RNF43 ETNPPL PARD6A CAMK2N2 MNS1 ISM1 HJURP SH2D4A PRRG4 GJC3 STEAP3 ASIP RAMP3 MANF KCNIP3 DMC1 SAC3D1 LAMC2 RAB3C C7orf57 PKP1 GRM1 CGNL1 TAC1 KCNN3 ATL1 KCTD14 DPAGT1 CCL17 PSRC1 SLC22A31 TUBA4A ACAT2 RAD51C FICD GABBR2 AKR1B10 ST3GAL5 PARP2 ZNF860 CAV1 TUBG1 PIF1 FAAP24 ITGA9 CABLES2 RIPK4 NPTX2 SLC25A35 STIMATE NDC80 HGF GNG2 CDCA3 GADD45G LCTL RRM2 GTF3A DNAH9 DGKG ELOVL3 MAPK4 SGK3 COLEC12 TMEM201 RFPL2 NINJ2 CDH1 C21orf58 SCG3 TPK1 GCNT3 CBR3 FBLN5 GRM8 PHLDB2 NUSAP1 TLR10 COL5A3 OSBPL6 MAP7 ITIH3 ZNF219 BICDL1 JAKMIP3 EPHB3 INSC BHMT2 MXD3 CDH4 ATP8A2 CLU SWI5 P2RY6 TAGLN3 DONSON GCLM TNFAIP6 CIT C5orf58 MMP8 HYOU1 SLAMF9 SLAIN1 ABCA13 CDC25C CEP128 CCNJL TSPAN1 CHRNA6 FAM111A APOD H3C12 SCG2 KCNE1 PLXDC2 PHEX H1-5 HS3ST2 TLR6 KNSTRN CCDC15 GIMAP5 ITGA6 LMF2 CYP1B1 THEMIS2 NECTIN1 MPZ CHEK2 PRR11 EFR3B LIPG GBP4 OCA2 PTGDR2 SH2D6 PSMD2 LOC124900217 TMEM179 SCN2A LPCAT1 COX20 PIMREG PFN4 KIAA0040 SCARA5 CNIH2 PHLDA2 ARHGEF40 RCAN1 PDIA4 HERPUD1 GJB2 UNKL FGF14 NFIA MARVELD2 DCX C12orf60 ADAM12 GLDC HSPB8 CDKN2C OSBPL10 AP2S1 FAIM2 OAS3 TNFSF13 MUC12 AMIGO2 SDC2 ENHO GPR158 STAMBPL1 POPDC3 SPC24 UBAP1L SLC5A4 TMEM176B NID1 SPNS3 FIRRM SFXN5 DTYMK SHTN1 ZWINT ITM2A MANSC1 GAS2L1 COL8A2 P4HA3 TPBGL C16orf89 INSYN2B SH3TC1 KLHL42 SLCO4A1 BDH1 TM4SF1 ATF5 RAB39B CSPG4 CD83 COL14A1 CKAP2L RPH3A POSTN SCRG1 NAP1L2 SERPINA1 GSG1L TP53I3 KCNQ3
Column: 12915_2025_2118_MOESM6_ESM.xlsx-22-RNAseq-common_DEG-Significantly_differentially_expressed_genes_DEGs_p_value_0_05_fold_change_0_5_or_2

Genes (590): ZNF395 FOXF2 SH2D2A SLC35D3 TMEM184A LRRC39 RGL4 HSPB7 TTC34 PCSK6 NUDT4B NUAK1 ADAMTS5 WNT8B TMEM52 HLX CACNA2D2 PURG HDAC5 CLTRN DBP RGS9 SLC16A8 CITED1 TUBA8 EFNA3 ID2 RASL11A LAMA3 TBX15 PENK PRICKLE1 WIPF3 ESYT3 HES4 FSD1 VWA7 STON1 CEACAM19 EXTL1 CARNS1 GALNT5 RASA4 OVGP1 KLHL30 SLC2A4 RCOR2 SCIN ANKRD29 SFRP4 BEX2 MICU3 PTGES3L-AARSD1 RGS2 FMN2 ZNF570 STAP2 CHRFAM7A SCUBE3 IL7 CNNM1 BICC1 KRTAP5-1 RGCC NKAIN4 INPP5J MACROD2 HES7 ZFP36L1 HSPB3 IQCK PCDHGB6 RARB AGAP4 DKKL1 FAM13C ARHGAP45 AFAP1L2 PLCB4 FBXO6 ADAMTS9 TRIM7 B4GALNT4 FLNC ECHDC3 STC2 CNTN4 VSTM5 GRIA4 CPLX1 ACVR2B NBEA GFI1 MGAT3 ARHGDIG TBKBP1 AMOTL2 BOK GUCY1A2 CCNB1IP1 CDRT4 DEF6 ANKRD10 FAM131C CSMD3 COL4A5 RAP1GAP2 PIGA S1PR5 RBM24 LASP1NB SMAGP OCIAD2 ALOX12 TPPP3 KIRREL2 ATP13A5 LOXL3 HDAC9 ANKRD18B NOXA1 OSBPL8 RAPGEF4 SOCS3 ARHGAP8 ZNF606 CLSTN3 ASB11 PLEKHG4B ZFAND1 NINL ANTXR2 YOD1 KLF3 REL BCL2 SPEG ZNF550 NAT16 SLC17A7 CLK1 FSTL5 CDK5R1 H2BC5 LYST MYO10 MTSS1 MIMS2 PRKG1 SLC25A25 GPR27 DDN SPINT2 A2M CLDN5 ZDBF2 MEF2C FGF9 CHAC1 SMIM10L2A ATF3 SOBP TRIQK CFD VASN KCND3 SEC14L5 LRRN4CL VEGFC AJUBA GOLGA8H GRIP1 CIROZ TSNARE1 PRSS12 DIRAS1 RGPD2 ASB2 CDH19 DGKE CES3 SLC38A1 RP1L1 WNT11 KCNH1 PAIP2B DBNDD1 MTARC1 ARHGAP27 SLC17A6 DUSP9 FRMPD3 PDGFB MEX3B TRIM67 SIX4 NTN4 OR2H2 PCDH1 EFCAB5 NKD2 CPA2 MECOM TAF4B OR1F1 FOXE1 FOLH1 TNNT1 TP53INP1 ULBP2 NR4A3 IPMK RIMS2 PRKAA2 PHACTR1 PIANP BCAM KCNG2 SOHLH2 FAM20A STUM TMIE PLXNB1 MAPK8IP2 PGGHG UNC5C SOCS6 KIF17 ENTREP2 RASGRP3 SLAMF7 TRAF6 SRRM3 NOP53 RASD2 BMP2 SLC6A15 LMTK3 FAM110D CD22 PPM1N KBTBD11 C1QTNF3 KCNA7 MFAP2 MYOM1 TNFAIP2 PRAME GPR153 EN2 EDIL3 JAG2 CD36 SINHCAF SEC31B PHYHIPL POU4F1 KLHL38 PDCD4 GIPR EPHA2 TWIST2 AP1S2 LRRC56 OGDHL RSPO4 HLA-DQB1 RNF44 FRMD3 SLCO5A1 CHRM1 FZD7 KCNN1 GGTA1 HMGA2 RGS9BP MROH6 TECTB APBA1 RUNDC3A TNXB NANOS1 PCDHB11 ITIH2 GRAP2 CFP SOD3 CTNNAL1 ANKMY1 SIX2 PHF21B LTBP2 TPPP CCDC85A TNK1 RIN2 KRTAP19-1 KCNF1 PWWP3B CLCNKA CD28 ERVH48-1 FST S100A1 COL9A3 COL4A1 PPM1E DLGAP1 SLC9A3 NRTN ZNF581 OLFM2 DEPP1 ARID5B CRIM1 ADAM23 OXTR MEGF9 ALS2CL SCRN1 FAM181B COX6A2 PLAG1 FAM167A RASGEF1C AGRN GADL1 JUP EEF1A2 PERM1 SFRP1 CACNA1H CELF5 ADAP1 PTPRF CDHR5 SPATA4 DLC1 PABPC4L PTH1R ZNF540 PRAP1 MAP1LC3A SLC1A3 SLC13A3 CALCRL GPR146 SLC2A12 SMAD6 MATN2 KIF6 RORB NRN1 F2R WNT4 GABRB3 SYT3 H2BC15 BIRC7 IDNK RAB31 C2CD4C B3GNT8 MRAS BAIAP3 JPH2 CYP27C1 EFCAB13 F2RL1 MYCL CAND2 CREB3L1 KHDRBS2 ADAMTS15 PLEKHA7 CNTNAP3 SCN5A CCDC69 MAST1 DLL4 CCDC160 ENTREP1 VSIR CEBPE RGS16 ID3 PDLIM2 RRH FBXW12 SMIM17 DLL1 PALM2AKAP2 AFF2 CECR2 FBXL16 DSG2 USP44 ETS2 SAMD11 IL6R GADD45B HOXD1 PGM5 JDP2 ARHGEF33 CFAP77 ZC3H13 HTR2B FLRT2 FGF7 ZNF415 LNP1 ITGA11 ZNF467 INA KIF25 PAK3 TCN2 P2RX7 TNFRSF25 IMMP2L COL4A2 COL4A6 NR4A1 PAQR5 ADAMTSL1 ESAM ZNF555 ZNF607 MYC SOX4 IMPG2 PITX2 HS6ST2 CKB PPM1J SALL1 TRIT1 SLC7A8 FGD4 CNTN1 HSBP1L1 IGDCC3 PDLIM3 MAML3 RADIL EIF3E DUSP2 KCNQ4 PRKCZ RGS3 C1orf116 EMCN IL2RB CHRD RELB SCARF2 PALLD FSCN1 KCNQ1 ADRB2 CCDC141 SEMA6A FGF13 ADAM32 SYCP2 GHR RNF152 DDX25 PATJ BCLAF3 ELFN1 NR1D2 DRC7 GPR37 YBX2 ATP4A CLK4 IGFBP6 NTF3 CD37 EIF4B GRAMD2A PCSK5 ID1 KCNJ4 SOX5 EFNA2 IER5L ACTR3C ADRA2A HLA-DMB C12orf76 KCTD8 ASCL5 CEP295NL ZNF667 PROX1 SHROOM3 NTN3 LRRC4B OTOGL CAPN12 NTNG2 FAT4 SPTLC3 ITLN2 CNR1 CLDN15 ABCD2 MLIP MSRB3 ITGB4 UCN COL13A1 PROSER2 NKAIN2 ELFN2 SOCS2 GBGT1 SLC35F1 ANKRD50 TMC1 BLK LEPR RTN1 BMF MYOZ1 GOLGA8A MDFI CLUL1 TOB2 ZC3H12C DMKN DENND3 SLC6A17 SCARF1 RUNDC3B SYDE2 PTPRR NOTCH3 BMPR1B ZBED6 DIPK1B FERMT1 ICAM5 PLEKHG5 DOC2A BIK SOX8 BTBD3 MAP4K3 LBX2 FABP3 RNF122 SEMA6B SHC2 GSAP IRS4 LRP2 SLC6A16 SPTA1 SULT4A1 HSPA2 SAXO5 PLEKHN1 L3MBTL4 NOVA2 EFHD1 KLC3 GAD1 SLITRK4 IRX3 NOL4L SOS1 MMP25 SKAP2 CFAP44 SYNE1 TGFBR3L NIPSNAP3B HSPB1 ZMYM5 FGFR3 DUSP8 STON2 NRARP C17orf113 ERBB4 PLAGL1
Column: 12915_2025_2118_MOESM6_ESM.xlsx-22-RNAseq-common_DEG-Unnamed_1

Genes (35): WNT4 GADD45B BIRC7 FZD7 PDGFB COL4A5 MYC DLL1 FGFR3 NOTCH3 IL2RB JUP SOS1 PLEKHG5 IL7 COL4A2 RASGRP3 WNT8B COL4A6 VEGFC FGF7 DLL4 JAG2 F2R TRAF6 FGF9 COL4A1 WNT11 MECOM BMP2 IL6R RARB LAMA3 PLCB4 BCL2
Column: 12915_2025_2118_MOESM6_ESM.xlsx-23-RNAseq-common_DEG_in_cancer-Cancer_pathways_associated_DEGs_that_are_commonly_upregulated_in_92_1_and_MutCM_by_comparing_to_NCM713

Paper: PMC11752652 (part 2 of 2)
